Gene lists read by software from the paper's tables and supplementary files (Rummagene). Names were converted to human gene symbols, whatever the organism studied; row order is not kept.

Genes (15): KMT2D, PIK3CA, ARID1A, FAT4, TTN, MUC16, SYNE1, RYR2, KMT2C, KDM6A, TP53, HMCN1, RB1, MACF1, FLG
Column: atm-10-22-1232.pdf-10-0

Genes (14): FAT4, PIK3CA, MACF1, HMCN1, MUC16, KMT2D, FLG, KMT2C, TP53, TTN, RYR2, SYNE1, KDM6A, ARID1A
Column: atm-10-22-1232.pdf-10-0_1

Paper: PMC9761144
